Source: Rummagene, which extracts columns of genes from supplementary tables. Genes are given as human symbols even where the study used another organism, and not in the table's order.

Genes (20): MYH9, CHN2, TPM1, NAV3, APOL3, FRMD3, MMS22L, LIMK2, SFI1, CNDP1, RNF185, RPS12, ELMO1, UNC5C, GRIK2, OR2L13, SASH1, AGTR1, AUH, NDP
Column: JDR2016-7934504.nxml--Nearest_gene_s
Caption: as substantial differences exist in the etiology and prevalence of type 1 and type **2**  Gene expression markers. Collection of coding RNA transcripts showing deregulation in DN. List is ordered alphabetically. IHC: immunohistochemistry. SAGE: serial analysis of gene expression; NGS: next-generation sequencingABCA1ABCG1ACEACE2ACTN4ANGPTL2ANKRD56apoEAQP1ATG5ATG7ATG8B2MB7-1BECN1BMP2C3CAPN3CCL2CCL5/RANTESCCR5CD2APCD36CD68CDH2CLIC5COL1A2COL3A1COL4A1COL4A2COL6A3COL8A1COL8A2CTGFCXCL10/IP10CXCL16CXCL6DKK3EDN1EGFENTPD8FAT1FGF-2FN1FOXO1FOXO3AFSP1GREM1HDAC2HDAC4HDAC5HES1HLA-AHLA-BHSPA5HyaluronoglucosidaseHYOU1IFNB1IGF-1IGFBP-2IGHIGLIHG-1IL6IRS2JAG1JAK2LC3LDLRLEF1LOX1MMP14MMP2MMP7MRP8NOTCH3NPHS1NPHS2NRP1NRP2OPGPDGF-APDGF-BPECAM-1PKCαPLA2R1PLCE1PODXLPRKCBPTGDSROBO2SMPDL3bSTAT1SYNPOTIMP1TIMP3TIPE2TLR4TNFAIP8TRAILTWIST1UIIUTVCAM1VEGFWNT1WNT16WNT2BWNT4WNT6WT1XBP1

Genes (100): ENTPD8, TLR4, PLA2R1, CD2AP, UTS2, COL3A1, FOXO1, TNFAIP8, HLA-B, GREM1, ACE, B2M, CXCL6, THG1L, COL1A2, COL4A2, MAP1LC3A, PODXL, COL8A1, WNT1, CXCL16, ROBO2, ABCG1, PLCE1, ABCA1, HLA-A, MMP7, HDAC5, WNT6, JAG1, CCR5, WNT2B, ANGPTL2, ATG7, CDH2, HES1, FOXO3, BECN1, CLIC5, IGH, CD36, PDGFA, HYOU1, HDAC2, PRKCB, LEF1, PTGDS, FGF2, STAT1, IL6, SYNPO, MMP2, COL4A1, TNFSF10, TNFRSF11B, EDN1, CD80, COL8A2, NRP2, HSPA5, WNT16, NPHS2, FN1, CD68, LDLR, ACE2, COL6A3, VCAM1, IGL, VEGFA, CAPN3, OLR1, PRRT2, SOWAHB, DKK3, TWIST1, XBP1, ACTN4, IRS2, IFNB1, ATG5, C3, TIPE2, TIMP1, BMP2, WNT4, CCN2, WT1, HDAC4, NPHS1, NOTCH3, MMP14, TIMP3, CCL2, EGF, NRP1, PECAM1, FAT1, AQP1, JAK2
Column: JDR2016-7934504.nxml--mRNA_transcript

Paper: PMC4698547
